Gene lists read by software from the paper's tables and supplementary files (Rummagene). Names were converted to human gene symbols, whatever the organism studied; row order is not kept.

Genes (7): CEMP1, VEGFA, FGFR1, ALPL, FGF2, HIF1A, NOS3
Column: 12951_2024_2798_MOESM1_ESM.docx-0-Gene

Paper: PMC11370094
